Paper: PMC7381156
Gene lists read by software from the paper's tables and supplementary files (Rummagene). Names were converted to human gene symbols, whatever the organism studied; row order is not kept.

Column: fcell-08-00576.nxml--Gene
Caption: with the risk of NSCL/P in additive logistic model with the adjustment of gender (**Table 1**)  The association of 12 significant SNPs with the risk of NSCL/PIRS1ATG7KRASHIF1AMAP2K1IGF1RMAPK1
Genes (7): HIF1A, KRAS, ATG7, MAP2K1, MAPK1, IGF1R, IRS1
